Paper: PMC12516934
Gene lists read by software from the paper's tables and supplementary files (Rummagene). Names were converted to human gene symbols, whatever the organism studied; row order is not kept.

Column: etm-30-06-12985.nxml-Table_I-Mutated_gene
Genes (10): MSH2 SMO TSC2 BRCA2 ALK FGFR4 FGFR1 NRAS FAT1 DAXX
